Paper: PMC9315048
Gene lists read by software from the paper's tables and supplementary files (Rummagene). Names were converted to human gene symbols, whatever the organism studied; row order is not kept.

Column: Table_2.xlsx-Sheet1-node1
Caption: from the PPI network with interaction scores > 0.40 (median confidence) were produced ( **Table S2**)  PPI network data  Click here for additional data file
Genes (279): ACTN1, ADAMTS3, ADAMTS7, ADGRE1, ADM, ALDH1A3, ANPEP, ANXA1, ANXA2, AOX1, APOBEC3F, APOBEC3G, AQP1, AQP5, AREG, ASF1B, ASPM, ASPN, AURKA, AURKB, B3GNT7, BCAT1, BIRC5, BUB1, C1R, C1RL, C1S, CA9, CACNG2, CARD16, CCL18, CCL20, CCL5, CCNA2, CCNB1, CCNB2, CCR5, CD163, CD2, CD248, CD3D, CD3E, CD48, CDC20, CDC25C, CDC45, CDC6, CDCA2, CDCA8, CDK4, CDKN3, CENPA, CENPE, CENPK, CENPU, CEP55, CFAP45, CFH, CHAF1B, CHI3L1, CHRNA1, CISH, CKAP2L, CLEC5A, CLSPN, CMKLR2, COL12A1, COL15A1, COL1A1, COL1A2, COL2A1, COL3A1, COL4A1, COL4A2, COL5A1, COL5A2, COL6A2, COL6A3, COL8A1, CP, CRABP1, CSF3, CSTA, CTHRC1, CXCL10, CXCL11, CXCL13, CXCL6, CXCL8, CXCL9, CYTL1, DEPDC1, DEPDC1B, DES, DKK1, DLGAP5, DLK1, DLX5, DPP4, DPYD, DRC1, E2F7, E2F8, EFEMP2, EFHC2, ERCC6L, EVC2, EXO1, EYA4, F13A1, FAM181A, FAP, FBLIM1, FBLN5, FCGBP, FCGR2B, FCGR3A, FMOD, FN1, FPR2, GAL, GATA4, GBP1, GDF15, GJB2, GNLY, GPX8, GRIK1, GZMA, GZMH, H2BC11, HAMP, HAND2, HASPIN, HBA1, HFE, HGF, HJURP, HLA-DPA1, HLA-DQA1, HLA-DQA2, HLA-DQB1, HLA-DQB2, HLA-DRA, HLA-DRB1, HOXA10, HOXA2, HOXA5, HOXA6, HOXA7, HOXB13, HOXB4, HOXB7, HOXC4, HOXD10, HP, HPD, HS3ST3A1, HS3ST3B1, IBSP, IDO1, IGF2, IGFBP2, IGFBP3, IL13RA2, IL1R2, IL1RAP, IL1RN, IL2RA, IL2RB, IL4I1, IL6, IL7R, ISG20, ITGA5, ITGB3, KCNE5, KIF18A, KIF20A, KIF23, KIF2C, KIF4A, LAMB1, LCK, LDHA, LGALS3, LIF, LOX, LOXL1, LOXL2, LOXL4, LRRC61, LTF, LUM, MELK, MET, METTL1, MFAP2, MGP, MMP1, MMP11, MMP12, MMP13, MMP14, MMP7, MMP9, MRC2, MX1, MX2, MYBL2, NAMPT, NCAPG, NDC80, NDST4, NEIL3, NEK2, NKX2-5, NOS2, NTS, NUF2, OAS1, ORC1, PBK, PCLAF, PDGFD, PIMREG, PLAT, PLAU, PLAUR, PTTG1, PTX3, RAB32, RBP1, RDH10, RPL39L, RRM2, RSPH4A, RUNX1, S100A8, SAA1, SACK1D, SDC1, SEMA3A, SEMA3F, SERPINA1, SERPINA3, SERPINE1, SFRP2, SFRP4, SGO1, SH2D2A, SHCBP1, SKA1, SLAMF8, SLC17A8, SNAI1, SOCS1, SOCS2, SOCS3, SOD2, SPC24, SPON2, SPP1, SPRY1, STRA6, TACC3, TEAD2, TGFB2, THBS1, TIMP1, TK1, TOP2A, TROAP, TTK, TUBA1C, TWIST1, TYMP, TYMS, VAV3

Column: Table_2.xlsx-Sheet1-node2
Caption: from the PPI network with interaction scores > 0.40 (median confidence) were produced ( **Table S2**)  PPI network data  Click here for additional data file
Genes (285): ADAMTS7, ANXA2, AOX1, APOBEC3G, AQP9, ASPM, AURKA, AURKB, BIRC5, BUB1, C1S, CCDC8, CCL5, CCN4, CCNA2, CCNB1, CCNB2, CCR5, CD163, CD2, CD3D, CD3E, CD48, CD58, CDC20, CDC25C, CDC45, CDC6, CDCA2, CDCA8, CDK4, CDKN2C, CDKN3, CENPA, CENPE, CENPK, CENPU, CEP55, CFH, CFI, CHAF1B, CISH, CKAP2L, CLSPN, COL1A1, COL1A2, COL2A1, COL3A1, COL4A1, COL4A2, COL5A1, COL5A2, COL6A2, COL6A3, COL8A1, COLEC11, CSF3, CXCL10, CXCL11, CXCL13, CXCL14, CXCL6, CXCL8, CXCL9, DEPDC1, DEPDC1B, DES, DLGAP5, DPP4, E2F7, E2F8, EEF1AKMT3, ERCC6L, EXO1, F13A1, FBLN5, FCGR2B, FCGR3A, FLNC, FMOD, FN1, FPR2, GBP1, GBP5, GJD3, GLI1, GLP1R, GPR82, GRIK1, GRIN3A, GZMA, GZMH, H2BC11, H3C12, HAMP, HAND2, HASPIN, HFE, HGF, HJURP, HLA-DPA1, HLA-DQA1, HLA-DQA2, HLA-DQB1, HLA-DQB2, HLA-DRA, HLA-DRB1, HOXA5, HOXA6, HOXA7, HOXA9, HOXB2, HOXB4, HOXB7, HOXC4, HOXC6, HOXD11, HOXD13, HP, HPD, HS3ST3B1, IBSP, IDO1, IGF2, IGF2BP3, IGFBP2, IGFBP3, IL13RA2, IL1RAP, IL1RN, IL2RA, IL2RB, IL4I1, IL6, IL7R, IL9, ITGA5, ITGB3, KCNE4, KIF18A, KIF20A, KIF23, KIF2C, KIF4A, LAMB1, LCK, LDHA, LGALS1, LGALS3, LIF, LILRA5, LILRB3, LOX, LOXL1, LOXL2, LOXL4, LPIN3, LUM, LYZ, MELK, MET, MFAP2, MFAP5, MGP, MMP1, MMP11, MMP12, MMP13, MMP14, MMP7, MMP9, MSR1, MX1, MX2, MYBL2, MYOD1, NAMPT, NCAPG, NDC80, NEIL3, NEK2, NKX2-5, NKX3-2, NNMT, NOS2, NTS, NUF2, OAS1, OASL, ORC1, OSMR, PBK, PCLAF, PCOLCE, PDCD1LG2, PDLIM1, PI3, PIMREG, PLAC8, PLAT, PLAU, PLAUR, POSTN, PRF1, PRRX2, PTTG1, PTX3, RAB38, RARRES2, RDH10, RIBC2, ROR2, RRM2, RSPH4A, RUNX1, S100A11, S100A4, S100A8, S100A9, SAA1, SAA2, SACK1D, SDC1, SEC61G, SERPINA1, SERPINA5, SERPINE1, SERPING1, SERPINH1, SFRP2, SFRP4, SGO1, SH2D2A, SHCBP1, SIX2, SKA1, SLAMF9, SLC16A3, SLC18A3, SNAI1, SOCS1, SOCS2, SOCS3, SOD2, SOD3, SPC24, SPON2, SPP1, SPRY4, SRPX2, STRA6, TACC3, TBX1, TCEA3, TDO2, TEAD4, TFF3, TGFB2, TGFBI, THBS1, TIMP1, TK1, TNFAIP6, TNFRSF11B, TNMD, TOP2A, TREM1, TRH, TROAP, TSPAN31, TTK, TTR, TUBB6, TWIST1, TYMP, TYMS, UBE2C, VASN, VAV3, VEGFA, VIM, WDR62, WEE1, WNT16, ZMYND10

Column: Table_4.xlsx-Sheet1-id
Caption: × SMS + (0.202) × CA2 + (0.256) × ELOVL5 + (-0.429) × SCD. **Table S4**  10 genes were utilized to create a predictive risk score model  Click here for additional data file
Genes (10): ABCD1, ACO2, CA2, ELOVL5, GPD1, HCCS, PTGR1, RETSAT, SCD, SMS

Column: Table_1.xlsx-Table_S1-ADRM1
Caption: sets were gathered for the prior study’s assessment of immune-related aspects in TME ( **Table S1**)  The gene collections were gathered for the prior study’s assessment of immune-related aspects in TME  Click here for additional data file
Genes (40): ABAT, ABCD1, ABHD3, ACADM, ACAP1, ACP5, ACTN4, ADAM28, ADAMTS3, AICDA, AIF1, AIM2, AKT3, ASB2, ASGR2, ATM, B2M, B3GAT1, BTLA, BTN2A2, CBX6, CCL16, CCL3L1, CCL5, CCR2, CD2, CD22, CD40, CD70, CREB5, CXCL10, CYP27A1, DDX4, GIPR, GPR146, HLA-E, IDO1, IL17A, PRF1, VSIR

Column: Table_1.xlsx-Table_S1-AHSA1
Genes (38): ADAM12, AHCYL1, AHNAK, APOL3, AQP9, AXL, BIRC3, C1QC, CASP3, CCL1, CCNA2, CD101, CD14, CD180, CD19, CD226, CD274, CD58, CD72, CDA, CDK5R1, CFP, CPA3, CSRP2, CYBB, DAB2, DDX55, GZMA, HLA-A, IFIT1, IL17RA, LAG3, PLAT, SELP, SMCO4, TBX21, TPO, VSIR

Column: Table_1.xlsx-Table_S1-C1GALT1C1
Genes (38): ADAM8, ADCY9, AHR, ALDH1A2, ARHGAP10, ASGR1, BRIP1, BST2, BTN3A2, C2CD4A, C5orf15, CAPG, CASQ1, CCL14, CCND1, CD109, CD160, CD2, CD27, CD70, CD79B, CD8B, CDKN3, CHST15, CLEC5A, CMA1, CTLA4, DAPK1, DDX17, DYRK2, HLA-C, IFIT2, IRAG2, LGALS9, NIBAN3, PDCD1, TAP1, TGFBR2

Column: Table_1.xlsx-Table_S1-CCT6B
Genes (36): AHCYL2, ALDH3A2, AQP3, ATP10D, BCL6, BLK, C1orf54, C2CD4B, CCL20, CCL23, CCL3L3, CD1D, CD244, CD28, CD300E, CD86, CDH2, CDHR1, CLCN5, CNPY3, CTSG, CXCL10, CXCL2, DLC1, F13A1, FCRL1, FOSB, FOXP3, HIGD1A, ICOSLG, IFIT3, LGMN, PDCD1LG2, RPL37A, S100A12, TNFRSF9

Column: Table_1.xlsx-Table_S1-CD37
Genes (37): ALCAM, ALDH9A1, APOBEC3A, ARHGAP15, C3AR1, CA2, CARD8, CCL14, CCL26, CCL4, CD19, CD200, CD207, CD274, CD40LG, CNPY4, CRTAM, CXCL13, CXCR4, DARS1, DCAF12, DNAJC12, ENPP1, FCER1G, FCRL3, HLA-DQB1, ICOS, IDH3A, IRF7, ITGA4, NECTIN3, NOTCH3, PGGHG, PLAUR, RRP12, SLAMF1, UPK3A

Column: Table_1.xlsx-Table_S1-CD3D
Genes (36): ACTG1, AIM2, AKR7A3, ALOX15, B3GALNT1, BMI1, CASP5, CCL18, CCL5, CCR5, CD300LB, CD302, CD80, CD83, CPM, CREB1, CSF2RA, CTLA4, CXCL9, DOCK9, DRC2, DUSP6, DYNLL1, FCER1A, FCGR2A, FCGR3B, FCRL5, GPR183, HLA-DQB2, ICOS, IL3RA, ISG20, L1CAM, MS4A1, TGFBR3, TNFSF14

Column: Table_1.xlsx-Table_S1-CD3E
Genes (36): AMT, ANXA5, ATP5F1B, BBS12, BZW2, CCNB1, CD160, CD209, CD84, CEACAM3, CNR1, CRTC2, CTSZ, EXOSC9, FCGR2B, FCN1, FCRL4, FCRLA, FGF7, GNAI1, GNLY, GPR137B, GPRC5C, HAVCR2, HLA-DQA2, IL11RA, LIPA, MAGED1, MMP25, MMP7, MX1, NR4A3, PDCD1LG2, SLAMF1, TNFRSF17, TNFSF15

Column: Table_1.xlsx-Table_S1-CD3G
Genes (34): ARL1, ATP5MG, ATP6V1B2, BST1, CCL11, CCR7, CD33, CD55, CD63, CNR2, CRTC3, CXCL1, EZH2, FCGR3A, FGF2, FKBP4, FTL, GRIN1, GZMB, HAL, HDAC9, HLA-DQA1, ICAM1, IL17C, LAG3, LAMP3, LRP1, MX2, MYC, NUCB2, ST3GAL6, TIGIT, TNFRSF18, TNFSF18

Column: Table_1.xlsx-Table_S1-CD69
Genes (36): ATIC, ATP6V1A, CD151, CD36, CD70, CFL1, CFLAR, COL4A1, CSF2, CYTH1, DEPDC5, DUSP2, EIF1, FERMT3, GDE1, GLUD1, GNG7, GPR18, HDGFL2, HLA-A, HLA-DQA1, HLA-E, HSPA6, IFNG, IL17F, IL4I1, INKA2, LAIR1, LRRC42, MX2, NRP2, OFD1, RSAD2, RUNX2, TNFRSF25, TNFSF4

Column: Table_1.xlsx-Table_S1-CD8A
Genes (36): ATP5F1A, BCL2L1, CD47, CDK5, CEBPA, CMKLR1, CXCL9, CYLD, DAXX, DAZAP2, EIF4A1, ESCO2, FFAR2, GM2A, GPSM3, HLA-DMA, HVCN1, IL12A, IL17RC, IL33, IL34, ITGA9, KLRC1, KRT86, MARCO, MICAL3, OGT, OSBPL1A, PDE6C, PORCN, SORL1, TIGIT, TNFRSF4, TNFSF10, TNFSF8, TNFSF9

Column: Table_1.xlsx-Table_S1-CETN3
Genes (34): ADA2, ANXA1, C1QB, CAPZA1, CD48, CTBS, CXCL12, DAPP1, DGKH, ELMO2, ETS1, FPR1, FUT4, GUSB, HLA-DOB, ICOSLG, IL10RB, IL12B, IL17RE, IL18BP, MAK, MLST8, MMP12, NCOA4, PDE4B, PDIA4, PKD2L2, PSMC4, RNASE3, RUBCN, SOX5, SPIB, TNFRSF8, TNFSF9

Column: Table_1.xlsx-Table_S1-CSE1L
Genes (32): CD52, CLEC10A, CXCL10, CXCR1, DLL4, ELMOD3, EXO1, FCRL6, FPR2, FYN, GPR65, HLA-DOB, HLA-DRB1, ICAM2, IL1RN, IL23A, IL4R, IRF1, KIR3DL1, KLRF1, LILRA5, MNDA, NCF1, NEFL, PHLDA1, S100A4, SERTAD2, SNURF, STAT5A, TLR2, TNFRSF9, UPP1

Column: Table_1.xlsx-Table_S1-GEMIN6
Genes (31): BMPER, CD53, CD86, CLEC4A, DPYD, ENTPD5, EXOC6, FLT3LG, FRAT2, GLIPR1, HFE, HIVEP2, IL21R, IL32, IL5RA, ILDR1, ITGAL, LGALS1, MRC1, NOL11, PDGFRL, PLA2G2D, PLA2G4A, PRF1, RDX, SIGLEC8, SIRPA, SPCS3, STAT5B, STEAP4, TNFSF14

Column: Table_1.xlsx-Table_S1-GNLY
Genes (32): BMP8A, CCNA1, CD59, CSF1R, ERBB3, GPR27, GSS, GZMM, HLA-B, IARS1, ITGA2, ITGAM, KIR2DS1, LAMP2, LONRF3, MAPK7, MARCKSL1, METTL21A, MGAM, MS4A6A, NTRK1, P2RY10, P2RY14, PDCD1, PNOC, PTGS1, RAB27B, RRAGD, SLC6A4, STAT1, TLR9, TMED2

Column: Table_1.xlsx-Table_S1-GPT2
Genes (31): BTNL8, C5AR2, CD6, CEACAM8, CTSS, CXCL11, DACH1, ENG, F11R, FCRL2, HAPLN3, HLA-DRB5, IFITM2, ITK, KIR2DS2, KLHL7, LAIR1, LILRB5, MBP, MX1, PARVG, PELO, PTGS2, RARA, RBMS3, REPS1, SH2D6, SP100, TACSTD2, TBX21, TOGARAM2

Column: Table_1.xlsx-Table_S1-GZMA
Genes (29): BACH2, CD68, CLIC2, CXCR2, DAPK2, EGR3, FCAR, HLA-DMB, HLA-DOA, HMOX1, IL21R, INPP5F, ITGB1, KIF11, KIR2DS5, KLRG1, KRT80, MMP15, NOS2, PLEK, PSAP, RNASE2, RNF125, RNF128, SCG2, SYNM, TNFRSF8, TNIP2, TXNIP

Column: Table_1.xlsx-Table_S1-GZMH
Genes (29): ABCA1, ADGRE3, CAVIN2, CD276, CD7, COX7A2L, CR2, CYRIA, DPP4, HLA-DPA1, HLA-DPB1, HSPA4, IGF1, IL17B, ITGB2, KNTC1, LAMC1, MS4A2, PILRA, PNPLA6, PRSS23, PTGER2, RAB38, SIGLEC1, SRA1, STAP1, TMPRSS3, TNFRSF10C, TNFSF15

Column: Table_1.xlsx-Table_S1-GZMK
Genes (26): ABCB1, BASP1, CD96, CREB3L4, FASLG, GATA3, HLA-DPB1, HLA-DRA, HSPB6, ITGA2B, KLF5, LCORL, LRRC32, NUF2, PLAU, PTGES2, PTGIR, SIGLEC14, TAGAP, TCL1A, TIRAP, TMBIM6, TNFRSF11A, TNFRSF14, TNFRSF6B, TNFRSF9

Column: Table_1.xlsx-Table_S1-IL2RB
Genes (25): ADAMTS12, AKNA, BIRC5, CFHR3, CSF1, CSF3R, FCGR1A, GABARAP, IDO2, IFI16, IGSF6, IL33, ILF2, ISM2, LMNB1, LSP1, MC5R, PQBP1, PRC1, S100A8, SIGLEC6, ST8SIA4, TOX4, TREM1, ZCCHC2

Column: Table_1.xlsx-Table_S1-LCK
Genes (23): ANK1, ARHGAP25, CD276, CDC25C, CHRM3, CSNK2A2, CX3CR1, FN1, GPX1, HK3, ITIH2, LIME1, MICA, NDUFB9, PSAT1, PTGES, S100A9, SLC18A2, STAB1, TAL1, TEX264, TREML1, UBA52

Column: Table_1.xlsx-Table_S1-MPZL1
Genes (23): AMPD2, ANKRD22, CCL21, CCR8, CD40, CDC7, CLEC7A, CSTA, FSTL1, HLA-F, IKZF1, KDM4C, KRT23, LTK, MPL, NCAM1, PKM, RGS1, RHOA, TFEC, TNFRSF12A, ULBP1, VNN1

Column: Table_1.xlsx-Table_S1-NKG7
Genes (21): B3GALT2, CD27, CENPF, CLTB, COL23A1, CSTB, FABP1, FES, FUCA1, HLA-G, KIR2DS4, NCR2, NFKBIA, PROK2, RTKN2, SCARB1, SFXN3, SLC25A37, TIPIN, TNFRSF4, TNFSF12

Column: Table_1.xlsx-Table_S1-PIK3IP1
Genes (20): C1orf162, CAMTA1, CD14, CD38, COL4A4, CSF3, CTPS1, CXCR6, FABP5, GBP3, HLA-DMB, KIRREL3, NPL, NRP1, RALB, SAMSN1, SETD7, SIRPG, TNFSF14, TPK1

Column: Table_1.xlsx-Table_S1-PTRH2
Genes (20): BLNK, CCR9, CLEC17A, COL5A3, CTSD, DHFR, FADD, FZD2, GLS2, HHLA2, HLA-DPA1, PDCD1LG2, RETNLB, SDCBP, SELL, SIK1, SMAD4, TNFSF4, TREML4, UQCRB

Column: Table_1.xlsx-Table_S1-TIMM13
Genes (19): BMP3, CD244, CD40, CLEC9A, DAB1, EVI5, FST, GASK1B, GRB2, IFIT3, MFAP3L, NFATC2IP, PDCD6, RNF141, STX4, TRAT1, TRIB2, USP9Y, VNN2

Column: Table_1.xlsx-Table_S1-ZAP70
Genes (16): CD274, CX3CL1, DLEU7, GATA2, GSTA4, HNMT, LST1, MICB, MINPP1, PRDX1, PTGDR2, RETNLB, SEC14L1, TRADD, WIPF1, XPO6

Column: Table_1.xlsx-Table_S1-Unnamed_27
Genes (16): BCL2, BMP5, CLEC4C, DOC2B, GMPR, HAVCR2, HELLS, IFIT2, IFT80, KIR2DL1, MSRB1, RAE1, RPS24, SLC15A3, VIM, ZCRB1

Column: Table_1.xlsx-Table_S1-Unnamed_28
Genes (14): CD27, CD4, CDC5L, CXCR2, EMP1, EMP3, HDC, IL26, ISG15, KIR2DL3, RAET1E, RPS7, TNFAIP2, XRCC6

Column: Table_1.xlsx-Table_S1-Unnamed_29
Genes (13): BTLA, CD300LF, F12, FGF18, HEY1, KIR3DL1, LAIR2, NME8, OAS2, RPS9, SIGLEC7, TNFRSF10D, UBD

Column: Table_1.xlsx-Table_S1-Unnamed_30
Genes (12): ABTB1, ACTR3, BMP2, DBNL, FRMD4A, FURIN, FUT5, HOXA1, KIR3DL2, LGALS9, REL, SIGLEC9

Column: Table_1.xlsx-Table_S1-Unnamed_31
Genes (12): CCL13, CRYBB1, CXCL14, FZR1, GAB3, HS2ST1, KLHL21, NCR1, OAS3, RAB1A, TMIGD2, TYRO3

Column: Table_1.xlsx-Table_S1-Unnamed_32
Genes (10): CCL28, CD28, CD44, CHST12, FOSL1, GATM, HRH1, HS3ST1, PHRF1, SLA

Column: Table_1.xlsx-Table_S1-Unnamed_33
Genes (10): BCL11B, CD48, CLIC3, CXCL3, GFPT2, HLA-DQA2, IGFBP5, PPARG, TSLP, WNT5B

Column: Table_1.xlsx-Table_S1-Unnamed_34
Genes (9): BMP6, BST2, CDH3, GPR25, IVNS1ABP, KANK2, SIGLEC5, SLC7A7, TNFRSF25

Column: Table_1.xlsx-Table_S1-Unnamed_35
Genes (9): CCL21, CD40LG, GREM2, KIR2DL2, LDB3, MYL6B, OAS1, SLAMF9, SPP1

Column: Table_1.xlsx-Table_S1-Unnamed_36
Genes (7): ADORA2A, CXCL9, HAVCR1, LGMN, NAA16, NOX1, TREM2

Column: Table_1.xlsx-Table_S1-Unnamed_37
Genes (5): CCL23, HSD11B1, PLA2G2A, UBASH3A, VTCN1

Column: Table_1.xlsx-Table_S1-Unnamed_38
Genes (5): CD160, HUNK, IFIT1, IL6, YBX2

Column: Table_1.xlsx-Table_S1-Unnamed_39
Genes (6): CCDC88A, CD44, CYP27B1, IFITM3, IGF2, TNFRSF18

Column: Table_1.xlsx-Table_S1-Unnamed_40
Genes (6): CLEC1A, EIF3M, IL17RD, IL1RN, RCSD1, TNFSF18

Column: Table_3.xlsx-Sheet1-id
Caption: value of 0.001, a total of 133 genes associated with prognosis were discovered ( **Table S3**)  133 genes associated with prognosis after univariate cox analysis  Click here for additional data file
Genes (133): AADAT, ABCC1, ABCD1, ACAA1, ACAA2, ACACB, ACADM, ACADVL, ACAT1, ACBD4, ACBD7, ACO2, ACOT8, ACOX1, ACSBG1, ACSF2, ACSL4, ACSL6, ACSS1, ADH5, ADIPOR2, ALAD, ALDH2, ALDH9A1, ALDOA, ALOX15B, ALOX5AP, AQP7, BLVRA, BMPR1B, BPHL, CA2, CA4, CBR1, CBR4, CD36, CPT1B, CROT, CRYZ, DBI, DECR2, DLD, DLST, DPEP1, ECHS1, ECI2, ELOVL1, ELOVL2, ELOVL5, ELOVL7, ENO2, EPHX1, EPHX2, ERP29, FAAH, FADS1, FADS2, FASN, FH, GABARAPL1, GAD2, GCDH, GGT1, GLUL, GPD1, GPX1, GPX4, GRHPR, HADH, HADHA, HADHB, HCCS, HIBCH, HMGCS1, HPGDS, HSD17B10, HSD17B11, HSD17B4, HSD17B7, HSDL2, IDH1, IDH3B, LDHA, LTA4H, MAOA, MAPKAPK2, MDH2, MECR, METAP1, MIF, NBN, NDUFAB1, NUDT19, NUDT7, ODC1, OSTC, PCBD1, PCCA, PDHA1, PLA2G4A, PON2, PPT1, PPT2, PRDX6, PRKAB2, PRKAG2, PSME1, PTGDS, PTGES2, PTGES3, PTGR1, PTGR2, PTGS1, PTPRG, PTS, RETSAT, S100A10, SCD, SCD5, SCP2, SERINC1, SLC25A1, SLC25A17, SLC25A20, SLC27A3, SMS, SUCLG2, TBXAS1, TECR, UBE2L6, UGDH, UROD, UROS
